Paper: PMC5641127
Gene lists read by software from the paper's tables and supplementary files (Rummagene). Names were converted to human gene symbols, whatever the organism studied; row order is not kept.

Column: oncotarget-08-72250-s002.docx-2-Gene_symbol
Caption: in TP53 (p<0.001), RUNX1 (p=0.040) and WT1 (p=0.020) were all associated with shorter OS (**Supplementary Table 1**)
Genes (243): ACVR1, ADGRE1, ADGRG1, ADGRG5, ADRM1, AHNAK, AIF1, AIF1L, ALDH1A1, ALDH2, ALDH4A1, ANGPT1, ANXA8, APOC2, ARHGAP21, ARHGAP22, ARHGEF3, ARPP21, ASAP2, ASS1, ATP1B1, BASP1, BCAT1, BCL11A, BEX2, BEX3, BEX4, BIK, CAST, CAVIN1, CAVIN2, CCDC6, CCL1, CCL3, CCL3L3, CD19, CD36, CD38, CD3D, CD48, CD52, CD96, CDCA7, CDH2, CEBPD, CERCAM, CETP, CLC, CLDN10, CLEC5A, COBLL1, COL23A1, COL4A5, CPA3, CPNE3, CPNE8, CPVL, CST7, CX3CR1, CYP2S1, CYTL1, DACH1, DAPK1, DDIT4L, DEFA1, DEFA1B, DEFA3, DEFB1, DLL3, DNTT, DOCK1, DPYSL3, DSG2, DUSP6, ECHDC2, EFEMP2, EIF1AY, ENG, ETS1, ETS2, F13A1, FHL1, FLT3, FOXC1, FTO, GALC, GHRL, GOLGA8B, GPA33, GPR183, GUCY1A1, GYPC, H2BC21, HBG1, HBG2, HDC, HGF, HLX, HNMT, HOPX, HOXA10, HOXA3, HOXA4, HOXA5, HOXA6, HOXA9, HOXB2, HOXB3, HOXB4, HOXB5, HOXB6, HOXB7, HOXB8, HPGDS, HYAL3, IFITM1, IFITM3, IGF2R, IGFBP7, IL12A, IRX3, ITM2A, ITPKA, JAML, JCHAIN, KCNE5, KCNK17, KLF4, LAMA5, LAPTM4B, LCT, LFNG, LGALS12, LPIN1, LRP3, LRRC28, MACROH2A2, MAGED1, MAMDC2, MAP3K20, MAP7, MEIS1, MGST2, MMRN1, MSI2, MST1, MT1A, MT1G, MT2A, MYADM, MYCN, NAPSA, NDFIP1, NDN, NFIX, NIBAN1, NKG7, NKX2-3, NPTX2, NRG4, NRIP1, NTNG2, NYNRIN, OLIG1, OSBPL5, P2RX5, PALM, PBX3, PCCA, PHGDH, PLIN2, PLS1, POU4F1, PPA1, PPBP, PRDM16, PRKCH, PTP4A3, PYHIN1, RAB33A, RAB34, RASGRP3, RBPMS2, RETN, RGL4, RGS10, RHBDF1, RHPN1, ROBO3, RPS4Y1, RPUSD3, RUNX1, RUNX1T1, S100P, SCHIP1, SDSL, SEL1L3, SELENOP, SELL, SH3BP4, SHTN1, SIPA1L2, SKAP2, SLC16A9, SLC2A5, SLC38A1, SLC8A3, SLPI, SMC4, SOCS2, SORBS3, SORL1, SPINK2, SRC, ST7, SUCLG2, SULF2, SVIL, SVOPL, SYNGR1, SYTL4, TCEAL9, TCF4, TESC, TFF3, TM4SF1, TMEM144, TMEM14A, TMEM44, TNFSF4, TNS3, TRH, TRIB1, TSC22D1, TSPAN7, TTC27, UMODL1, VEGFA, VSTM1, VWF, ZBTB16, ZNF503, ZNF521
